Paper: PMC9259025
Source: Rummagene, which extracts columns of genes from supplementary tables. Genes are given as human symbols even where the study used another organism, and not in the table's order.

Column: main.nxml--Hub_Gene
Caption: in the long run. The overview of hub proteins is put on view in **Table 2**  An overview of hub proteins derived from PPINFYNVEGFACTNNB1KDRSTAT1B2MCD3GITGAVTGFB3
Genes (9): B2M CD3G CTNNB1 FYN ITGAV KDR STAT1 TGFB3 VEGFA
